Gene lists read by software from the paper's tables and supplementary files (Rummagene). Names were converted to human gene symbols, whatever the organism studied; row order is not kept.

Genes (5): AMDHD1, CYP24A1, CYP2R1, GC, SEC23A
Column: main.nxml-Table_1-Nearest_gene

Paper: PMC12275591
